Paper: PMC10813403
Gene lists read by software from the paper's tables and supplementary files (Rummagene). Names were converted to human gene symbols, whatever the organism studied; row order is not kept.

Column: behavsci-14-00066.nxml-Table_2-Factor_4_ENI
Genes (7): C6, C4A, C7, C3, C9, C2, C5
